Gene lists read by software from the paper's tables and supplementary files (Rummagene). Names were converted to human gene symbols, whatever the organism studied; row order is not kept.

Genes (6): PRB3 C6orf47 MSH5 CLIC1 GPANK1 BAG6
Column: 11282_2019_Article_381.nxml--Hellman_s_stages
Caption: We initially screened 272 CT scans. After examination, 12 scans were excluded: **3**  Number of subjects according to Hellman’s dental maturation stages, ages, distances and angles [mean (SD)]G1G2G3G4G5G6G7

Paper: PMC6942014
